Paper: PMC3592901
Source: Rummagene, which extracts columns of genes from supplementary tables. Genes are given as human symbols even where the study used another organism, and not in the table's order.

Column: epi-8-157-s02.xls-Supplementary_table_3-UCSC_RefGene_Name
Genes (524): ABCA1, ABCA13, ABHD6, ABTB2, ACBD6, ACER1, ACOT2, ADAP1, ADARB2, ADCY9, ADGRA1, ADGRA2, ADGRB1, ADGRD1, ADGRG3, ADRA1B, AEN, AGRN, AHRR, AIFM2, AK3, AK7, AKR7A3, ALLC, ALOX12, ALOX5, ANAPC4, ANGPTL6, ANKRD28, ANKRD36, ANKRD36B, ANKS3, APC2, APEH, APOLD1, AQP11, AQP5, ARAP1, ARHGAP44, ARID3C, ARIH2, ARPP21, ART1, ASB18, ATP10A, ATP13A4, ATP6V1C1, ATP8A2, B3GNT3, B4GALT1, BBS1, BCAS1, BFSP1, BMAL2, BMERB1, BMP8B, BOP1, BRD3OS, BRSK2, BTNL9, C12orf43, C17orf67, C1QTNF8, C1QTNF9, C5AR2, CACHD1, CACNA1S, CAMTA1, CBX1, CCBE1, CCDC102A, CCDC144A, CCDC149, CCDC185, CCDC63, CCNP, CD70, CDA, CDC42EP3, CDC42EP4, CDPF1, CELF5, CELSR3, CEND1, CEP162, CEP350, CFAP251, CFAP77, CFAP92, CHCHD6, CHN2, CHST11, CHST14, CHTF18, CLPSL1, CLSTN2, CNKSR3, CNTNAP1, COL20A1, COL23A1, COL9A3, COPRS, CPAMD8, CPLX1, CRIP2, CRTAC1, CTBP2, CTNNA1, CTNNBL1, CTU1, CUX2, CXorf38, CYP2D7, CYP2E1, CYP2U1, CYP4F22, CYRIA, DAB1, DAD1, DCPS, DHX58, DIP2C, DLGAP4, DLL1, DNAH10, DNAH2, DNAJB13, DNAJC24, DOC2B, DOK4, DPEP2, DPP10, DPP6, DTD1, DUSP3, EBF1, EBF3, EEF1A2, EEF2K, EFHD2, EHD2, EIF4EBP1, ELOVL4, ENOX1, EPHA8, ERN1, ERRFI1, ESPN, ESRRA, ESYT3, EVPL, EXD3, FAM171A2, FAM81B, FAM90A1, FAT3, FBXO16, FCRL3, FFAR1, FGD1, FGF12, FLVCR2, FOXA1, FOXH1, FOXK1, FRG2C, FRMD4A, FUCA1, GABRE, GALNT10, GALNT6, GALNT8, GALNT9, GAREM2, GARIN3, GARRE1, GATA2, GCC1, GFPT2, GGCT, GIMAP8, GIP, GLB1L2, GLI3, GLT1D1, GNA14, GNA15, GNMT, GPC2, GPC5, GPR142, GPR78, GPRC5C, GSAP, GSTM5, GSTT4, GTF2H4, GYG1, HAL, HDC, HECW1, HFE, HIC1, HLA-DQB2, HLA-DRB5, HLA-G, HLCS, HLF, HS6ST1, HSBP1, HSD11B2, HSD17B7, IFITM5, IFT140, IGFBP2, IL17C, IL36R, IQSEC1, IRF1, ISG15, ITIH1, ITPKB, ITPR2, JAKMIP3, JPH3, KBTBD11, KCNA3, KCNG1, KCNK1, KCNK15, KIAA0319L, KIF19, KIF26B, KLF15, KLHL35, KLHL8, KNDC1, KRT27, KRTAP11-1, KSR1, L3MBTL4, LAMA1, LARP1B, LCE1D, LDAH, LILRA3, LILRA4, LIMD1, LINGO3, LMBRD1, LMNB1, LMO4, LMTK3, LOC391322, LPIN3, LRP2, LRRC1, LRRC34, LRRC4B, MACF1, MAFK, MAGI2, MAN2B1, MAP2K3, MAP3K7CL, MAS1L, MCF2, MDGA1, MED12, MED14, METTL16, MEX3B, MFHAS1, MFSD2B, MGMT, MIXL1, MOGAT3, MPEG1, MRGPRE, MROH6, MRPS18B, MRPS23, MTHFD1L, MTNR1B, MUC12, MX2, MXD4, MYT1L, NABP2, NANOS1, NANOS2, NANS, NAV1, NDUFA3, NDUFS4, NEK4, NEUROG1, NIT2, NOS3, NOVA2, NPFFR2, NTN3, NTNG2, NUBP2, NXPH4, NXT2, OCEL1, OPCML, OR1J4, OR4F5, OR4P4, OR52B4, ORMDL3, PACSIN1, PADI3, PAGE3, PALD1, PATJ, PCBD1, PCDHB11, PDE3A, PDXK, PERM1, PF4, PF4V1, PGGHG, PGS1, PHACTR1, PHF19, PIGV, PIK3R1, PITPNA, PIWIL1, PLCL2, PLIN5, POF1B, PON1, PON3, POU2AF1, PPL, PPP1R14A, PPP1R3B, PPP2R2A, PPP4R2, PRB2, PRB3, PRICKLE1, PRKCZ, PRKX, PROSER2, PRPF39, PRRC1, PRSS22, PRSS50, PSMC3, PSPN, PTDSS2, PTH1R, PXDC1, RAB26, RAB40AL, RAB4A, RAMP1, RARRES2, RASGEF1C, RASL11B, RBFA, RBL2, RBM45, RBP7, RECK, RFT1, RGPD3, RHBDL1, RNF139, RNF169, RNF215, RNGTT, ROR2, RPH3AL, RXFP3, S100A14, S1PR1, SACK1H, SCOC, SDHA, SDK1, SECTM1, SEMA3C, SEMA4A, SEPHS2, SF3B6, SH2D3A, SH3BP1, SH3TC2, SHANK2, SIGLEC15, SIM2, SLC12A8, SLC2A1, SLC35D1, SLC35F3, SLC37A1, SLC45A4, SLC6A13, SLC6A18, SLC6A19, SLC6A5, SMIM24, SNAPC5, SOX18, SP4, SPACA5, SPAG4, SPANXN5, SPATA31A3, SPEG, SPIDR, SPIRE2, SPNS2, SPTBN4, SQOR, SSR3, ST3GAL4, ST6GALNAC2, STAC, STC1, STK10, STK32C, SUGCT, SULT1A2, SVEP1, SYCP1, SYP, SYTL1, TAFA2, TBC1D24, TBC1D4, TBC1D8, TBL1XR1, TBPL2, TBR1, TC2N, TCAF1, TCEA2, TCERG1L, TCF25, TENM4, THBD, THEM5, THRSP, THSD7A, THUMPD1, TIFA, TIFAB, TIMM9, TINCR, TMC8, TMEM185B, TMEM278, TMEM45A, TMEM45B, TNFSF9, TNP1, TNXB, TOM1L1, TOX, TP53INP2, TRIM27, TRIM31, TRIP6, TRPC5, TRPM1, TRPM5, TTC22, TTF2, TTLL10, TTLL8, TTYH3, TXNDC11, TXNRD2, UGT2B7, UNC13A, UNC5B, UNKL, USH2A, USP17L2, USP29, VCX3B, VENTX, VPS37B, VWA2, VWCE, VWDE, VWF, WBP2NL, WDR20, WDR27, WDR45B, WDR97, WIF1, WNK4, WNT9B, YEATS4, ZAR1L, ZC3H12D, ZCCHC12, ZCCHC3, ZFYVE28, ZNF141, ZNF257, ZNF263, ZNF429, ZNF431, ZNF485, ZNF541, ZNF630, ZNF641, ZNF705D, ZNF718, ZNF8, ZNF98, ZP1, ZSWIM5

Column: epi-8-157-s02.xls-Supplementary_table_7-Affymetrix_Annotation_Gene
Genes (810): AARD, AARS2, ABCA12, ABCB9, ABHD12B, ABR, ABTB3, ACADS, ACAP1, ACAP3, ACO2, ACOT7, ACTN2, ADAMTS13, ADAMTS17, ADAMTS2, ADARB1, ADARB2, ADGRB1, ADGRG7, ADGRL4, ADRA1A, AEN, AGAP1, AGAP2, AGAP5, AGBL1, AK8, ALOX12, ALOX12B, ALOX5, ALOXE3, AMER1, AMOT, ANGPT4, ANKLE1, ANKRD11, ANKRD13D, ANKS1B, ANO10, ANO2, ANO8, ANOS1, ANXA13, APBB2, APCDD1L, APCS, APOD, APOE, APOLD1, ARHGAP23, ARHGAP4, ARL3, ARMC2, ARMC5, ARMCX4, ARRB1, ARRDC3, ARSL, ASAP2, ASB4, ASIC2, ASPSCR1, ASTN2, ATAD3C, ATF6B, ATG4D, ATL2, ATP6AP2, ATP6V1E2, ATP8A2, AURKC, AVPR1A, AWAT2, B4GALT1, BACH2, BAIAP2, BAIAP3, BASP1, BBC3, BBOX1, BCAN, BCKDHB, BCL11B, BCO2, BCOR, BEGAIN, BEND7, BHLHE41, BICDL2, BICRA, BICRAL, BIN3, BLVRA, BMAL2, BMP8B, BRCA1, BRD2, BTBD17, BTBD3, BTN2A1, C10orf71, C10orf90, C11orf86, C19orf44, C1orf226, C2orf76, C4orf36, C4orf50, CA5B, CABLES1, CABP5, CACNA1C, CACNA1H, CACNA2D4, CADM1, CALD1, CAPN13, CARD14, CARD9, CARTPT, CASP9, CASR, CATSPERB, CAVIN1, CBFA2T2, CBFA2T3, CBY2, CCAR1, CCDC149, CCDC22, CCDC33, CCDC63, CCDC85B, CCM2L, CCNA1, CCR5, CD2BP2, CD300A, CD300LD, CD37, CD79A, CD81, CD8A, CD93, CDC20, CDC34, CDC42EP3, CDH18, CDH22, CDH26, CDH4, CDH8, CDKL5, CEND1, CEP63, CFAP97D1, CHID1, CHL1, CHLSN, CHRD, CHST11, CHST8, CISD3, CLCN5, CLDN18, CLEC11A, CLIP4, CLRN2, CLSTN3, CLTC, CLUL1, CLVS2, CMIP, CMSS1, CNGB1, CNTN2, CNTN4, CNTNAP5, COL23A1, COL26A1, COL27A1, COL5A1, COL9A3, COLGALT1, COLGALT2, COMP, COPS8, CORO7, CPN1, CPT1C, CREB3L1, CRIP2, CRLF1, CRMP1, CRTAM, CSF3, CSMD1, CSMD2, CSNK2A1, CSTPP1, CUL4B, CUX2, CYP21A2, CYP26C1, DAGLA, DAGLB, DAPK1, DBNDD1, DDX43, DEGS2, DHX16, DHX30, DIP2C, DLK1, DMAC2L, DNAH2, DNAH9, DNAI3, DNAJC12, DNM1, DNPEP, DOCK2, DPP10, DPP6, DPYSL4, DRAXIN, DRD4, DYNLT3, EBF3, ECHDC3, EEF2KMT, EEFSEC, EGFL6, EGR3, EIF1AX, EIF2AK2, EIF2S3, EIF4EBP1, ELN, EMP2, EN2, EPHA1, EPHA10, EPM2A, ERLIN1, ESR1, ESYT3, ETF1, ETS1, ETV5, EVA1B, EVX1, EXOSC9, FAM131A, FAM163A, FAM227B, FBP1, FBXL12, FBXL13, FBXO40, FBXO5, FERMT3, FEZ1, FGF14, FGF23, FHL1, FLRT2, FMN2, FMR1, FN1, FOXN3, FRAS1, FRMD6, FRMPD4, FTCD, FXYD5, FYN, GABRQ, GAL3ST2, GALNT17, GALNT18, GALNT9, GBP4, GFI1, GFOD1, GFRA3, GJB1, GK, GLI2, GLI3, GLT1D1, GNL1, GOLGA3, GPC3, GPLD1, GPR162, GPR20, GPRIN1, GPT, GPX5, GRB10, GREB1, GRIA1, GRIA2, GRID1, GRIN2D, GRPR, HCAR1, HCK, HCRTR2, HDAC5, HDC, HEYL, HHIPL1, HIBCH, HLA-DOA, HLA-DPB1, HMBOX1, HOXA3, HOXC6, HOXC8, HPCAL1, HS3ST2, HS3ST6, HSF1, HSPB3, HSPB8, HSPB9, HTR6, IDS, IGF1R, IGLON5, IGSF1, IGSF10, IHO1, IL16, IL20RA, IMMT, INPP5D, INSYN1, IPO11, IQCE, IQCH, IQCN, IRF5, IRS2, IRX6, ITGA11, ITGB5, JAKMIP1, JAKMIP3, JARID2, JPH3, JPH4, KANK3, KAT2A, KAT2B, KCNAB1, KCNB2, KCND3, KCNIP1, KCNK10, KCNK15, KCNK18, KCNK7, KCNMA1, KCNQ2, KCTD16, KCTD7, KIAA1143, KIFC3, KIRREL3, KIT, KLF11, KLHL13, KLHL5, KLK8, KNCN, KNDC1, KPRP, KRT19, KRT80, KRTAP4-8, KRTAP5-2, LAMA4, LDHAL6A, LGI3, LHX3, LHX8, LMF1, LMTK1, LRCH1, LRP12, LRRC17, LRRC3, LRRC61, LRRN4CL, LYPD5, LYPD6, LYSMD4, MAGED1, MAML3, MAP3K14, MAP3K9, MAPK13, MAPK15, MASP1, MATN2, MATN4, MBTPS2, MCAM, MCF2, MCF2L, MCF2L2, MDC1, MED1, MEF2C, METRNL, MFSD6, MGAT4C, MKNK1, MORF4L2, MRC2, MRPL41, MRPL9, MS4A6E, MSI2, MTOR, MVB12B, MXRA8, MYH13, MYO18B, NALCN, NAT14, NAV1, NAV2, NBEAL2, NBR1, NCAM1, NCBP3, NCKAP1L, NCOR2, NDFIP1, NDUFC2, NFASC, NFATC1, NFIC, NGB, NHSL2, NOG, NOL4L, NOP53, NOTCH3, NOTCH4, NOTUM, NPAS1, NPHP4, NR1I2, NRG1, NRN1L, NRXN1, NRXN2, NT5C1A, NTHL1, NTM, NUBP1, NUP98, NWD2, OAT, ODAD4, OLFM3, OPCML, OR10C1, OR4D9, OR7C2, OR8D4, ORAI1, OSTC, OTUB1, OXTR, P4HA2, PACRG, PACS2, PACSIN1, PAGE5, PALM, PAQR5, PARD3, PARD3B, PARP8, PARPBP, PAX3, PAX4, PAX5, PBX4, PCDH17, PCDH9, PCDHGA2, PCDHGA3, PCDHGA4, PCDHGB3, PCDHGB5, PCNT, PCYT1B, PDE10A, PDE1A, PDE1B, PDE4A, PDE6B, PDGFB, PDGFRA, PEBP4, PER2, PEX10, PF4V1, PFDN6, PGAP2, PGP, PHACTR2, PHC2, PHF7, PHKG1, PHOX2B, PIGQ, PIK3CD, PIK3R6, PKNOX2, PLBD1, PLCG2, PLCH2, PLP2, PPEF2, PPP1R1B, PPP2R2C, PRAME, PRDM16, PRDX4, PRELID3A, PREX1, PRKACA, PRKCZ, PRKN, PRKRIP1, PRR23B, PRR23C, PRR3, PRRT1, PRSS36, PRTN3, PSKH1, PTGER3, PTGES, PTK2, PTPN22, PTPRB, PTPRM, PTPRN2, PTPRS, PURG, PXDC1, PXDNL, RAB11FIP3, RAB11FIP5, RAB33A, RAB36, RABL6, RADIL, RAI1, RAI2, RAPGEF4, RAPGEF5, RASA3, RASGEF1C, RASGRF2, RASIP1, RBM26, RBM28, RBMXL3, RBP1, RBPMS, RCAN3, RIBC2, RIMS1, RMDN2, RNF170, RNF220, ROBO3, ROR1, RPH3A, RPH3AL, RPL23, RPS6KA2, RPTOR, RRAD, RRP15, SALL1, SARAF, SARDH, SAXO6, SBK2, SBNO2, SCARF2, SCN4B, SCNN1D, SCNN1G, SCRT2, SDK1, SEC14L4, SEMA5B, SERPINB5, SERPINF2, SEZ6, SH2B1, SH3BP2, SH3TC1, SHCBP1L, SHISA6, SIGLEC15, SIGLEC9, SIL1, SIM1, SIM2, SIRPD, SIRT4, SKI, SLAMF1, SLC12A7, SLC16A3, SLC17A2, SLC1A5, SLC22A8, SLC22A9, SLC23A2, SLC26A1, SLC26A9, SLC29A2, SLC29A4, SLC2A7, SLC38A11, SLC39A1, SLC47A1, SLC49A3, SLC52A3, SLC66A3, SLC6A17, SLC6A5, SLC8A3, SLC9D1, SLCO2B1, SLIT2, SLIT3, SMAD6, SMARCAL1, SNAI3, SNTG1, SORCS2, SOX18, SPATA33, SPCS3, SPDEF, SPG7, SPHK2, SPHKAP, SPIN3, SPOP, SRGAP3, SRPK2, SRRM1, SRRM2, SRRM4, ST3GAL1, ST7, STAP2, STARD10, STARD3, STARD3NL, STARD8, STC1, STIP1, STK10, STK32C, STOX2, STRIP2, STS, STX2, STXBP1, SV2C, SYCP2L, SYTL1, TADA3, TAFA2, TAFA5, TAGLN3, TANC1, TAOK2, TAP1, TARBP1, TARS1, TAT, TBC1D23, TBP, TBX15, TCAF2, TCERG1L, TCF12, TCF21, TCF7L1, TCL1A, TEC, TERT, TEX35, TG, TGM5, TH, TIAM1, TINAG, TLN2, TMEM120B, TMEM132C, TMEM187, TMEM190, TMEM252, TMEM267, TMEM72, TMEM79, TMSB15A, TNFRSF18, TNFSF9, TNNT3, TNR, TOMM20L, TOR2A, TOR4A, TOX2, TP73, TRAF2, TRAM2, TRAPPC12, TRAPPC9, TRERF1, TRIB3, TRIM10, TRIM15, TRIM26, TRIM29, TRIM35, TRIM42, TRIM59, TRIM68, TRIM72, TRPV6, TSBP1, TSC22D2, TSKS, TSLP, TSPAN18, TSPAN4, TTC33, TTLL11, TTLL4, TTYH3, UBAC2, UBAP2, UNC5C, UNC93B1, UNKL, UPB1, URAD, USF1, USP29, UTP18, UXT, VAC14, VARS1, VGLL4, VIPR2, VPS13D, VPS35L, VPS41, VSTM1, VWA7, VWF, WBP2NL, WDR13, WDR25, WDR46, WNT2B, WNT5A, WNT6, WNT7A, XCR1, ZBTB20, ZBTB45, ZC3H3, ZFPM2, ZIC3, ZMIZ1, ZNF177, ZNF280C, ZNF396, ZNF451, ZNF469, ZNF507, ZNF536, ZNF614, ZNF771, ZNF777, ZNF823, ZNF830
